Gene lists read by software from the paper's tables and supplementary files (Rummagene). Names were converted to human gene symbols, whatever the organism studied; row order is not kept.

Genes (133): ADA ADA2 ADCY1 ADCY2 ADCY3 ADCY4 ADCY5 ADCY6 ADCY7 ADCY8 ADCY9 ADK ADO ADORA1 ADORA2A ADORA2B AGPS AKT1 ALB ALDH7A1 APP ARRB1 ATP12A BDNF CALCA CALM3 CASP1 CASP3 CCL3 CCR7 CD81 CNR1 COL3A1 COMT CREB1 CST7 CXCL8 CXCR4 CYBB CYTH2 DRD2 EDN1 ENTPD1 ENTPD2 ENTPD3 ENTPD8 FOS FOXP3 GABBR1 GABRR3 GCG GDNF GFAP GNA11 GNA15 GNAS GNB1 GNB3 GNG2 GPI GPR37 GPR84 GPR88 GRK2 GRM1 GRM2 GRM5 GTF2E1 HCRT IFITM5 IL10 IL6 INS KNG1 LAG3 LTBP1 LTBP2 LTBP3 MAOB MAPK1 MAPK3 MPO NECAB2 NGF NOS3 NPS NPY NT5E NTRK2 NTS P2RX1 P2RX2 P2RX3 P2RX4 P2RX5 P2RX7 P2RY1 P2RY11 P2RY12 P2RY13 P2RY14 P2RY2 P2RY4 P2RY6 PANX1 PDE4A PDYN PNP PPARG PPP1R1B PTGER4 PTGS2 RAPGEF3 RBFOX3 REN RPIA SAG SCT SLC29A1 SLC29A2 SLC6A3 SP9 SPTAN1 SPTB TAC1 TH TNF TRIM33 USP4 VEGFA VIP VIPR1 WDTC1
Column: 13105_2024_1061_MOESM1_ESM.docx-2-Gene_Symbol

Paper: PMC11958414
